Paper: PMC8789796
Source: Rummagene, which extracts columns of genes from supplementary tables. Genes are given as human symbols even where the study used another organism, and not in the table's order.

Column: 41525_2021_Article_280.nxml--Genes
Caption: least one condition. The carrier frequencies for the tested diseases are shown in Table **2**  Carrier frequencies for autosomal diseases in 1915 couples (3830 individuals)Genetic deafnessCYP21A2ATP7BSLC26A4SMN1HBAPAHMMACHCPTSMMUTHBBRBM8ASLC3A1, PREPLX-linked ichthyosisDMDXq28FMR1F8HUWE1PLP1
Genes (17): ATP7B CYP21A2 DMD F8 FMR1 GJB2 HBB HUWE1 MECP2 MMACHC MMUT PAH PLP1 PTS RBM8A SMN1 STS

Column: 41525_2021_Article_280.nxml--Autosomal_diseases
Genes (16): ATP7B CYP21A2 DMD F8 FMR1 HBB HUWE1 MMACHC MMUT PAH PLP1 PTS RBM8A SCN2A SLC26A4 SMN1
